Gene lists read by software from the paper's tables and supplementary files (Rummagene). Names were converted to human gene symbols, whatever the organism studied; row order is not kept.

Genes (33): NEGR1, FIGN, EHBP1, SAMHD1, NCAM2, SCN7A, ADK, CDH19, SORCS1, ASAP2, ZNF536, PRKCA, ANK3, RBMS3, NRXN3, CADM2, KIRREL3, NKAIN3, LPAR1, NRXN1, CHL1, XKR4, IL1RAPL2, FRMD4A, ST6GALNAC5, ASTN2, KLHL29, SLC35F1, FRMD5, DOCK5, BCL2, CADM1, STARD13
Column: mmc1.xlsx-ST_4-Unnamed_4
Caption: Multimedia component 1

Genes (32): NEGR1, KLHL29, SCN7A, CADM2, CDH19, KIRREL3, ANK3, NCAM1, PRKCA, CADM1, ZNF536, SLC35F1, NCAM2, LPAR1, NKAIN3, NRXN3, ASTN2, ASAP2, FRMD5, SORCS1, EHBP1, PHACTR4, KIAA1217, XKR4, IL1RAPL2, CHL1, ST6GALNAC5, ANK2, RALYL, NRXN1, FIGN, SAMHD1
Column: mmc1.xlsx-ST_4-Unnamed_5
Caption: Multimedia component 1

Genes (19): SORCS1, SCN7A, CHL1, SLC35F1, ASTN2, KIRREL3, XKR4, NEGR1, ANK3, FRMD5, NRXN3, NCAM2, FRMD4A, CDH19, AGAP1, CADM2, EHBP1, NRXN1, ZNF536
Column: mmc1.xlsx-ST_4-Unnamed_6
Caption: Multimedia component 1

Genes (18): ZNF536, BCR, EHBP1, CHL1, NRXN1, CDH19, FRMD5, SCN7A, ANK3, ASTN2, NEGR1, XKR4, KIRREL3, CADM2, NCAM2, NRXN3, SLC35F1, SORCS1
Column: mmc1.xlsx-ST_4-Unnamed_7
Caption: Multimedia component 1

Genes (187): FOXP2, LNPEP, ADAM12, ADIPOQ, USP24, IGF1, TAOK1, FHL1, UBR3, PPP2R1B, PFKFB3, DAAM1, LIMA1, PTPRS, PNPLA2, APPBP2, CELF1, PXDN, CRLS1, LGR4, MTDH, LDLRAD3, HIVEP3, TBCK, RTN3, ITIH5, MGST1, NRIP1, CCNH, COL4A2, GABRE, UVRAG, HECTD1, PALMD, ZFAND6, BCL2, LPL, PNISR, ZNF117, PPP2R5A, UBR5, IQSEC1, ATOSA, PLXNA4, MID1, LIMS1, HIBCH, APBB1IP, KCNIP2, NHS, PUM1, PLIN5, NCOR1, SLC16A7, PTGER3, ECHDC1, CTIF, USP25, PDE3B, CSAD, BCKDHB, GHR, LSM14A, ACACB, DOCK11, LAMA4, GBE1, PRICKLE2, RBMS3, EMP1, SPON1, GSE1, PARVA, TCF7L2, UGP2, MTARC1, ABCA1, MAN1A2, SOX5, GTF2I, SIL1, MAOA, LUC7L2, ACSS3, RNF111, PSMA1, ACSL1, HOOK2, FAM13A, C2CD2, FOXO1, LIPE, ESR1, SLC1A3, ABHD5, LONP2, ETFA, SNX9, PKN2, PLIN4, TANK, COL4A1, UBR2, CAT, PPARG, DHRS3, CLMP, ARIH1, MTMR3, ACVR1C, RAB2A, AQP7, FABP4, HELZ, VKORC1L1, EBF1, SIK2, ITSN1, ATP9A, MLXIPL, STK38L, ATXN2, EYA2, PTPRF, RASA1, RTN4, HERC4, ACACA, ARID5B, PRKAR2B, SORT1, ADIPOR2, PECR, MON2, XYLT1, RABGEF1, ACSS2, ADRA1A, MEST, AGBL4, PCOLCE2, MYCBP2, MAPK10, ELOVL5, YAP1, ANGPTL4, DECR1, EHMT1, IRS2, GYG2, ZRANB2, SRSF11, SLTM, ATF7, ADH1B, MBNL2, ROCK2, ANO6, ELMOD3, ACO1, ELL2, BNIP3L, RERE, NR3C1, PLIN1, MNAT1, SLC7A6, RHOBTB3, ADAMTS12, AKAP12, OSBPL1A, ASPH, BCL6, MDFIC, FERMT2, SOS1, SLC19A3, MED13, ECHDC2, PCCA, EHBP1, HSDL2, USP33, SHPRH, ZFR, SRSF4, RBPMS
Column: mmc1.xlsx-ST_4-Unnamed_8
Caption: Multimedia component 1

Genes (122): FBXL5, ELMOD3, BCL6, COL4A2, PNPLA2, MLXIPL, GYG2, FOXO1, PECR, ANO6, IRS2, ITIH5, CSAD, ROCK2, ACSS2, ADAMTS12, CCDC18, CRLS1, PTGER3, EHMT1, STK38L, GBE1, EYA2, RAB2A, PPP2R1B, RTN3, PCSK5, USP24, GREB1L, ABCA1, HSDL2, NHS, PRICKLE2, MAOA, LIPE, KCNIP2, APPBP2, ZNF117, ATOSA, EBF1, ITSN1, SRSF11, PPARG, MEST, OSBPL1A, MAPK10, MYCBP2, GSE1, LNPEP, ACO1, SLC1A3, PFKFB3, PLIN4, ZFAND6, DHRS3, SOX5, ECHDC1, RTN4, PDE3B, SLC7A6, USP33, GHR, PCOLCE2, AQP7, ADH1B, ATP9A, ELOVL5, SIK2, PBRM1, SLTM, CAT, ASPH, MTDH, SRSF4, ABHD5, PTPRS, SLC16A7, PLIN5, BCKDHB, PLIN1, NRIP1, FABP4, PSMA1, SLC19A3, FERMT2, FOXP2, PCCA, COL4A1, LDLRAD3, PALMD, ADIPOR2, IGF1, LARP1, C2CD2, CD96, ACACB, ACSL1, ADIPOQ, CLMP, MGST1, MDFIC, PTPRF, PRKAR2B, MRAS, ACVR1C, ACACA, ADRA1A, APBB1IP, ANGPTL4, ADAM12, LPL, LIMA1, CTIF, SLC7A6OS, MAN1A2, YAP1, FHL1, ETFA, VKORC1L1, GABRE, UVRAG, LAMA4
Column: mmc1.xlsx-ST_4-Unnamed_9
Caption: Multimedia component 1

Genes (128): ATP9A, GYG2, MLXIPL, CSAD, LIMS1, GHR, MGLL, COL4A1, ECHDC2, MAPK10, HIVEP3, ACO1, SORT1, PNPLA2, HSDL2, ADRA1A, ANO6, ELMOD3, RHOBTB3, DHRS3, SOX5, VKORC1L1, C2CD2, SVEP1, SLC1A3, MTARC1, FOXP2, LDLRAD3, ASPH, SIK2, CLMP, RABGEF1, BCL2, IGF1, PPARG, PCSK5, PTEN, ELL2, PHLDB1, ADAMTS12, MBNL2, PLIN4, MGST1, ADIPOQ, MYCBP2, SNX9, IQSEC1, ITSN1, PDE3B, PCOLCE2, HOOK2, NFIC, ZNF117, ADIPOR2, LPL, EBF1, RAB2A, SLC7A6, ACSL1, SLC19A3, SOS1, HERC4, PRICKLE2, PDZRN3, BCKDHB, RTN3, ELOVL5, EYA2, PALMD, MDFIC, MAN1A2, OSBPL1A, PTPRS, SPON1, AKAP12, XYLT1, PTPRF, GTF2I, GBE1, EHBP1, EMP1, SLC7A6OS, LIMA1, RREB1, NCOR1, APBB1IP, RTN4, COL4A2, PFKFB3, ACACA, CCNH, TTC3, ATOSA, AQP7, HIBCH, ITIH5, PARVA, SLC16A7, PPP2R5A, SRSF11, PTGER3, PLIN5, ADCY5, TCF7L2, PSMA1, ADH1B, ACSS2, UVRAG, IRS2, UBR3, NRIP1, PRKAR2B, ACACB, USP33, ZMYM2, GOLGA4, AGBL4, PLXNA4, GSE1, LAMA4, PLIN1, PKN2, NHS, ROCK2, FOXO1, PCCA, CTIF, CHCHD3
Column: mmc1.xlsx-ST_4-Unnamed_10
Caption: Multimedia component 1

Genes (84): PLIN5, CSAD, ADIPOR2, UVRAG, PCOLCE2, SOX5, ACACB, RTN4, LAMA4, PTPRS, SLC1A3, DHRS3, ACSS2, EYA2, ATOSA, SRSF11, FOXP2, PRICKLE2, MLXIPL, OSBPL1A, ADH1B, IRS2, ELMOD3, SLC7A6, ACO1, BCKDHB, NRIP1, ASPH, APBB1IP, CTIF, GSE1, ROCK2, GYG2, NHS, ACACA, PLIN4, ACSL1, LIMA1, MAN1A2, SLC16A7, HSDL2, BCR, GBE1, USP33, EBF1, ITSN1, ZNF117, CLMP, ADAMTS12, ADRA1A, SIK2, PSMA1, ITIH5, AQP7, PDE3B, MYCBP2, GHR, PFKFB3, ADIPOQ, RTN3, MDFIC, FOXO1, PALMD, MAPK10, PRKAR2B, ANO6, ATP9A, LPL, RAB2A, PTPRF, PTGER3, C2CD2, COL4A2, ELOVL5, PPARG, IGF1, LDLRAD3, VKORC1L1, PLIN1, PCCA, MGST1, PNPLA2, COL4A1, SLC19A3
Column: mmc1.xlsx-ST_4-Unnamed_11
Caption: Multimedia component 1

Genes (53): RPS6KA3, MAGI2, SLIT3, NFE2L2, RASSF8, HIF1A, LSAMP, WWOX, PLXNA4, ZFC3H1, IL1R1, SND1, ROR2, RBMS1, EGFR, OSMR, PRG4, MCTP2, STAT3, NFKBIZ, MTHFD1L, CUX1, ITLN1, RNF24, GFPT2, UBE2D3, KCTD8, HIVEP3, RBFOX1, SAT1, WWC1, SIK3, ZBTB7C, HNRNPU, HAS1, NFKB1, SLC39A8, NAMPT, SOD2, RRAS2, MARK3, SGPP2, MGAT4C, BNC2, NABP1, KCNT2, HNRNPC, SULF1, PRKD1, PHACTR1, GRIP1, HIVEP2, UGP2
Column: mmc1.xlsx-ST_4-Unnamed_12
Caption: Multimedia component 1

Genes (44): GRIP1, LSAMP, SGPP2, EVA1C, PTPN2, BACH1, RNF24, SAT1, IL6ST, EFNB2, KCNT2, ZBTB7C, WWC1, RRAS2, YPEL2, BBS9, TTLL5, FOXO3, PLXNA4, VIPR2, NAMPT, COMMD1, RBFOX1, BNC2, ITLN1, HAS1, GTF2IRD1, ROR2, ASCC3, STAG1, NFE2L2, BTRC, GFPT2, NALF1, PRG4, CCDC80, ZNF609, STAT3, CUX1, PDLIM3, ENOX1, HIF1A, TXNRD1, MARK3
Column: mmc1.xlsx-ST_4-Unnamed_13
Caption: Multimedia component 1

Genes (139): EFNB2, NAMPT, CDH11, ROR2, BTRC, SMC5, MGAT4C, NBEA, FARP1, GRIP1, PAFAH1B1, MACROD2, TCF7L2, MCTP2, HEG1, ROR1, USP9X, SIL1, PBX3, PTPN2, SULF1, MSI2, LCOR, HAS1, PUM1, PTPN14, WWC1, MAP3K8, LAMA4, IGF1R, SAT1, LSAMP, LRBA, RRAS2, KDM6A, CUX1, NEK7, PRRC2C, PHACTR1, ZFC3H1, KCNMB2, BICC1, ITLN1, ARHGAP5, HNRNPU, PDGFD, TBCK, ATP2B1, PDE4B, MID1, PI4KA, ST6GAL1, MAP3K2, REEP1, SIK3, GALNT18, CGNL1, SOD2, ASCC3, IQCJ-SCHIP1, TBL1XR1, PRG4, COMMD1, NFKBIZ, STAT3, ZBTB7C, CHD2, CCDC80, PTPRF, SRRM2, DAAM1, MYO1D, SAMD12, FNDC3A, BNC2, HIVEP2, SLIT2, YAP1, WWOX, ABI3BP, STAG1, PKHD1L1, UBE2D3, MON2, RB1CC1, FTO, EVA1C, PRKD1, ARIH1, SLIT3, RBFOX1, BBS9, KCNT2, MAGI2, NPAS3, ARGLU1, IL6ST, ZHX2, SH3RF1, STK33, AGBL4, SPRED2, PKD2, KCTD8, HIF1A, MAPK8, CRIM1, SVEP1, SND1, ANTXR1, ARID5B, RNF24, SPATS2L, DYM, HOMER1, OSMR, IL1R1, NFE2L2, SLC39A8, HNRNPC, SMOC2, ZFAND6, NALF1, ATF7IP2, RPS6KA3, NPAS2, DYRK1A, SOS2, WAC, GFPT2, ZNF609, RASSF8, CREBBP, MARK3, EDA, STXBP5, RABGEF1, ROBO1, ARID2
Column: mmc1.xlsx-ST_4-Unnamed_14
Caption: Multimedia component 1

Genes (22): BCR, NAMPT, HAS1, ZBTB7C, WWC1, BNC2, RBFOX1, ITLN1, STAT3, KCNT2, CUX1, GRIP1, RNF24, HIF1A, SAT1, GFPT2, ROR2, NFE2L2, PRG4, RRAS2, LSAMP, MARK3
Column: mmc1.xlsx-ST_4-Unnamed_15
Caption: Multimedia component 1

Genes (395): RTN3, MS4A4A, SIPA1L1, HERC1, TAB2, MAST2, RNF149, LMNB1, RBPJ, RPS6KC1, PTBP2, ASH1L, USP9X, MGAT5, NFATC3, KLHL2, FAM111A, JAK2, RAB10, PABPC1, UBE2R2, CEP192, SCAF11, KYNU, LSM14A, FARP1, MERTK, PTK2B, RNGTT, CD163L1, UBE2D2, RSRC1, BARD1, CPQ, FNBP1, COA1, SSH2, IFI16, CBFB, KATNBL1, FAM13B, SP3, PRKDC, NFIC, FBXO34, DPYD, PREX1, EXOC4, FBXL5, MMS22L, SMC4, MAN2A1, MIS18BP1, RB1, IKBKB, DOCK8, RAPGEF6, DYM, SLC11A1, SRRM2, ENTPD1, PRIM2, VAV3, CELF1, CHD2, SMG1, FMNL2, LRRK2, PHKB, MYO5A, DIP2A, PTBP3, CLTC, POLQ, PELI1, SAMHD1, CSGALNACT2, BUB1B, ABCA1, SBF2, SPG11, PSEN1, CENPK, APOLD1, CNOT1, ATG7, AFG2A, FNIP1, ATM, ZFP36L1, KIF11, EPB41L3, VMP1, FCHO2, SLC9A9, FKBP5, MAP3K2, CCDC14, BIRC6, CEP152, CCM2, MYO9B, PAK2, PHACTR4, SYK, SOS2, FGD4, SGK3, APBB1IP, ZMYM2, TAF15, CAB39, KDM2A, RAB31, POU2F1, PTPN2, FOXK2, LARP4B, FUS, VPS13B, SUZ12, ARHGAP11B, GRB2, HNRNPH1, UBE2K, CDKAL1, AGTPBP1, PIK3R5, ARHGAP18, CDK5RAP2, UBAC2, AP3B1, TAOK1, CHD1, KNTC1, PHTF2, POLA1, RNF38, NSF, SLA, CUL3, FCHSD2, MVB12B, AFF1, C2CD5, CKAP5, ST3GAL3, BRCA1, CDC27, WAC, SETX, PAFAH1B1, HNRNPA2B1, CCDC18, PHACTR2, NCAPG2, SRGAP2, CAPZA1, MAP2K1, ZFAND6, HP1BP3, RBM47, DNAJC13, NCOR2, SPECC1L, FAR1, SLCO2B1, USP15, CAPZB, ARID2, UBE3C, CNTLN, CEP350, DMXL1, STIM1, STAB1, CBL, CENPP, BRCA2, XRCC5, TBC1D5, FAF1, VCAN, PPP6R2, KDM3B, ZSWIM6, MS4A6A, DNAJC5, ZNF292, AGFG1, IPO9, CAMK1D, CIT, RNF13, STX8, VPS13C, SGMS1, NEMF, MLLT10, AVL9, CDK19, PDS5B, CR1, BAZ1A, RAP1A, DYRK1A, ATF6, MAPKAP1, ATP2B1, TCF12, CEP170, XRN1, ZNF207, PCM1, SUGP2, CTBP2, SCLT1, SUCLG2, CD163, DOCK11, NSD1, FRMD4B, ELF2, ANLN, MAN1A1, DNM2, BACH1, PIAS1, MYO1F, AKAP10, CTSB, MSR1, ATP9B, MAP3K8, RUNX1, PPP6R3, RAB7A, SMCHD1, MS4A4E, KDM6A, FANCI, OSBPL3, SH2B3, PPP3R1, PBX3, INPP4A, TBC1D14, ANKRD11, BRIP1, TTC17, DOCK2, CREBBP, DNAAF9, PDGFC, SIRPB2, CLASP1, LCOR, PHC3, SPRED1, DIAPH3, SNX6, MACROH2A1, GATAD2B, ASPM, RGL1, DMXL2, SAMSN1, ATAD2, RCSD1, ETV6, ATF7IP, ZNF407, CCDC88A, SRPK2, EHMT1, LCORL, STRN3, NAIP, PI4KA, TUBGCP3, ACAP2, MANBA, CYRIB, SPTLC2, PHIP, COLEC12, DISC1, BRWD1, FMN1, RCOR1, NUS1, EIF4G3, USP3, SUMF1, ZNF148, RNF130, ATP8B4, PDE4B, TTC7A, FBXO11, SH3PXD2B, CNTRL, SMC5, PRRC2B, RIN3, TBXAS1, ZNF609, MELK, CEP128, TBC1D22A, SNX13, USP32, ATR, CPVL, LDLRAD4, SNX2, HECTD4, ZBTB20, DENND4C, XPO1, MAPK8, TACC3, EDA, DENND1A, TBL1XR1, SCAPER, ZNF644, PDS5A, IRAK3, ZNF710, IQGAP1, ACTR2, CLEC7A, SDCCAG8, PUM2, FAR2, HTT, DEK, ZEB2, VOPP1, LYVE1, STAG1, EPC2, SND1, ANKHD1, ATRN, NSMCE2, MRC1, SNX29, TTLL5, MTSS1, NIPBL, PBRM1, ATAD5, DGKD, FCGR2A, SH3BGRL, PKN2, ALOX5, VSIG4, CMIP, TAOK3, EZH2, GIGYF2, JARID2, RBL1, MAPK14, DIP2B, ITFG1, PARP14, AP2A2, STX7, CTDSPL2, F13A1, EPS15, KHDRBS1, GIT2, EMB, RNF213, SIPA1L3, RREB1, MAP3K3, ITCH, RRM2, VTI1A, SKAP2, SMAP2, ARID1A, SRSF4, ZNF33A, PRRC2C, ROCK1, SPPL3, MAPK1, SLC2A9
Column: mmc1.xlsx-ST_4-Unnamed_16
Caption: Multimedia component 1

Genes (168): AP3B1, FMN1, MAP2K1, PDGFC, COLEC12, DIP2B, MIS18BP1, SDCCAG8, SMAP2, FAR1, CEP170, SPRED1, RREB1, CD163, SNX2, CAPZB, RBPJ, ZEB2, CLEC7A, KYNU, USP3, ZNF33A, MGAT5, CPQ, TAB2, RPS6KC1, ELF2, DMXL1, PARP14, USP15, SYK, DNM2, ARHGAP18, KDM2A, MS4A6A, DNAAF9, SRGAP2, GAB2, JAK2, SKAP2, VSIG4, MSR1, SPG11, SP3, ATF6, MAN1A1, ATRN, VPS13C, TBC1D14, CAPZA1, SNX9, RNF213, CAB39, PDE4B, TAOK3, NIPBL, SH3BGRL, ZNF710, DOCK11, SNX6, ROCK1, IKBKB, SNX29, SLC9A9, MCTP1, MERTK, CD163L1, MTSS1, PIAS1, CCDC88A, RAB10, RBM47, TBC1D22A, RNF130, IQGAP1, CLTC, FCHO2, DISC1, CTSB, DNAJC13, DNAJC5, SLC11A1, PIK3R5, OSBPL3, LRRK2, RUNX1, MACROH2A1, SLA, F13A1, RCSD1, ETV6, HTT, SUMF1, MYO5A, STAB1, RGL1, AP2A2, CYRIB, FAR2, MAML3, PSEN1, SIPA1L3, STX7, NAIP, SIPA1L1, DENND1A, IQSEC1, EPB41L3, SSH2, RAP1A, MANBA, ARID1A, FRMD4B, SPPL3, ATG7, SGMS1, DOCK2, LYVE1, DGKD, RSRC1, TTC7A, PELI1, KDM3B, ATP8B4, GRB2, RAB31, PREX1, RNF144B, MS4A4E, MYO9B, MYO1F, RNF149, RIN3, PTK2B, RNF13, RB1, PHKB, MVB12B, NABP1, FCGR2A, C2CD5, ITFG1, LCORL, MS4A4A, USP32, CPVL, MAP3K3, VOPP1, SH2B3, TBXAS1, SLCO2B1, TCF12, SIRPB2, CSGALNACT2, SPTLC2, CDK19, CNTRL, GIT2, JARID2, SETX, EPS15, IFI16, DPYD, DMXL2, CBL, SLC2A9, VTI1A, FNBP1
Column: mmc1.xlsx-ST_4-Unnamed_17
Caption: Multimedia component 1

Genes (12): MTSS1, SLC9A9, CD163, F13A1, MRC1, TBXAS1, MAN1A1, RGL1, MERTK, RBM47, RBPJ, MYO5A
Column: mmc1.xlsx-ST_4-Unnamed_18
Caption: Multimedia component 1

Genes (12): RBM47, MTSS1, RBPJ, RGL1, MYO5A, CD163, TBXAS1, MERTK, BCR, SLC9A9, MAN1A1, F13A1
Column: mmc1.xlsx-ST_4-Unnamed_19
Caption: Multimedia component 1

Genes (34): BCL11B, CD247, PIP4K2A, ARHGAP15, CHST11, MBNL1, TC2N, LRBA, CD96, CDC42SE2, PTPRC, SKAP1, SMCHD1, ETS1, EML4, ATM, ANKRD44, PPP2R5C, IKZF1, DOCK10, ATXN1, SAMD3, STAT4, FYN, PRKCH, B2M, CCND3, AOAH, IQGAP2, SLFN12L, CLEC2D, PRKCB, FNBP1, PARP8
Column: mmc1.xlsx-ST_4-Unnamed_20
Caption: Multimedia component 1

Genes (44): PTPRC, EML4, ETS1, ATXN1, TC2N, PIP4K2A, CLEC2D, BCL11B, MBNL1, SAMD3, CD96, PIK3R5, RPS6KA3, SYTL3, ANKRD44, FYN, CDC42SE2, PPP2R5C, DOCK10, PRKCB, APBB1IP, CCND3, CCM2, LRBA, EMB, IKZF1, SUCLG2, CEP85L, STIM1, RNF38, SMCHD1, SKAP1, ATM, AOAH, ARHGAP15, ATF7IP, NFATC3, SLFN12L, CD247, STAT4, PARP8, FNBP1, RNF213, INPP4A
Column: mmc1.xlsx-ST_4-Unnamed_21
Caption: Multimedia component 1

Genes (5): PTPRC, SKAP1, PARP8, IKZF1, PIP4K2A
Column: mmc1.xlsx-ST_4-Unnamed_22
Caption: Multimedia component 1

Genes (6): PTPRC, PIP4K2A, IKZF1, PARP8, SKAP1, BCR
Column: mmc1.xlsx-ST_4-Unnamed_23
Caption: Multimedia component 1

Genes (25): KIT, CPA3, MCTP2, SYTL3, STXBP5, BMP2K, PARP4, SLC39A11, PRKCA, HPGDS, ACER3, DIP2C, DOCK10, PAG1, SLC24A3, ARHGAP18, CHST11, FER, MAML3, IL18R1, SMYD3, RNF130, STX3, CDK15, KIAA1549
Column: mmc1.xlsx-ST_4-Unnamed_24
Caption: Multimedia component 1

Genes (18): SAMSN1, CPA3, IL18R1, BMP2K, CDK15, HPGDS, PRKCB, KIAA1549, KIT, STX3, PHTF2, STXBP5, SLC24A3, SMYD3, FER, MCTP2, DOCK10, PARP4
Column: mmc1.xlsx-ST_4-Unnamed_25
Caption: Multimedia component 1

Genes (12): SMYD3, SLC24A3, KIT, MAML3, DOCK10, RNF130, SYTL3, IL18R1, ITPR1, FER, PRKCA, CPA3
Column: mmc1.xlsx-ST_4-Unnamed_26
Caption: Multimedia component 1

Genes (8): SMYD3, KIT, SLC24A3, CPA3, FER, DOCK10, BCR, IL18R1
Column: mmc1.xlsx-ST_4-Unnamed_27
Caption: Multimedia component 1

Genes (63): EFNB2, GJA5, PITPNC1, BTNL9, ARL15, PECAM1, MCTP1, MCF2L, SEC14L1, PLCG2, EVA1C, PKP4, CYYR1, ABR, GARRE1, TCF7L1, ANO2, RFTN1, PTPRB, FLT1, ERG, PLXNA2, KIAA1217, GRB10, GALNT18, ITSN2, PIK3R3, ITPR1, ERC1, MGLL, GFOD1, EPAS1, DKK2, DOCK9, FLNB, MECOM, TANC2, VWF, RNF144B, SMAD6, CDK17, PTPN14, ITGA1, PIK3C2B, RASGRF2, HEG1, PCSK5, MYH9, ARGLU1, CCNY, RAPGEF1, ITGA6, FRYL, VEGFC, F8, PDE4D, ENG, RBMS3, NKAIN2, ABLIM3, NALF1, NKTR, CADPS2
Column: mmc1.xlsx-ST_4-Unnamed_28
Caption: Multimedia component 1

Genes (26): PTPRB, GARRE1, RFTN1, CYYR1, FLT1, RAPGEF1, SEC14L1, ITGA6, GALNT18, FRYL, RASGRF2, PIK3R3, GFOD1, MGLL, ENG, APOLD1, MECOM, VWF, VEGFC, CCNY, ABLIM3, BTNL9, SMAD6, ANO2, MCF2L, F8
Column: mmc1.xlsx-ST_4-Unnamed_29
Caption: Multimedia component 1

Genes (20): LDB2, RAPGEF1, MECOM, ANO2, VWF, GMDS, PECAM1, KIAA1217, F8, PTPRB, ENG, HMCN1, FRYL, EMCN, HSPG2, FLT1, EPB41L4A, DOCK9, PIK3R3, CALCRL
Column: mmc1.xlsx-ST_4-Unnamed_30
Caption: Multimedia component 1

Genes (11): VWF, RAPGEF1, ENG, PTPRB, MECOM, FLT1, PIK3R3, ANO2, FRYL, BCR, F8
Column: mmc1.xlsx-ST_4-Unnamed_31
Caption: Multimedia component 1

Genes (33): SMG6, WWTR1, PCDH7, CGNL1, ENG, ECE1, ST6GAL1, RNF115, CDH11, IL6ST, EPB41L4A, ADAMTSL1, LEPR, MYRIP, GMDS, ACTN1, RALGAPA2, HMCN1, PKHD1L1, EXT1, RBMS3, PIK3C2A, HSPG2, IL1R1, POSTN, CHSY1, NOSTRIN, CRIM1, MCU, CALCRL, LDB2, EMCN, HIBCH
Column: mmc1.xlsx-ST_4-Unnamed_32
Caption: Multimedia component 1

Genes (27): WWTR1, EMCN, FLNB, FBXO34, POSTN, PIK3C2A, ANO2, SMG6, ARGLU1, IL1R1, LEPR, HIBCH, CGNL1, MCU, MYRIP, ENG, GMDS, GARRE1, VWF, HMCN1, ERG, SMAD6, ADAMTSL1, CDH11, LDB2, NOSTRIN, CHSY1
Column: mmc1.xlsx-ST_4-Unnamed_33
Caption: Multimedia component 1

Genes (20): LEPR, EMCN, MCU, HIBCH, NOSTRIN, SMG6, BCR, CHSY1, PIK3C2A, MYRIP, IL1R1, GMDS, WWTR1, ENG, LDB2, ADAMTSL1, POSTN, CGNL1, CDH11, HMCN1
Column: mmc1.xlsx-ST_4-Unnamed_35
Caption: Multimedia component 1

Genes (48): PPFIBP1, MACF1, KALRN, RPS6KA2, FRMD6, MMRN1, LRRFIP1, ITGA9, HIVEP3, RASGRP3, NRP2, RELN, BBS9, NFAT5, RBMS3, CNTNAP3B, SEMA3A, ELK3, PIEZO2, L3MBTL4, SEMA6A, EXOC6, PLSCR4, STOX2, HYCC1, ZDHHC14, CHST15, EPS15, FLRT2, AKAP12, SEMA3D, ASAP1, ZNF521, RHOJ, PKHD1L1, PTPRE, DOCK5, RALGAPA2, PGM5, SMAD1, MPP7, APP, HECW2, VAV3, ADAM10, TSPAN5, NHSL1, KIAA1671
Column: mmc1.xlsx-ST_4-Unnamed_36
Caption: Multimedia component 1

Genes (33): KALRN, PTPRE, FRMD6, EXOC6, PGM5, ZNF521, HECW2, APP, ADAM10, PIEZO2, CNTNAP3B, RALGAPA2, KIAA1671, MPP7, STOX2, KLHL2, SEMA6A, RHOJ, SEMA3D, HYCC1, PPFIBP1, NRP2, RASGRP3, ZDHHC14, RELN, VAV3, MMRN1, SMAD1, CHST15, SEMA3A, ELK3, CALCRL, TSHZ2
Column: mmc1.xlsx-ST_4-Unnamed_37
Caption: Multimedia component 1

Genes (37): ARHGEF7, VPS13D, PDE1C, ARHGAP42, PTEN, EPS8, PDGFRB, FRMD3, ARHGAP6, EGFLAM, SH3RF1, NBEAL1, RGS5, DENND2A, PARD3, ABCC9, DAAM2, RNF152, GUCY1A2, MAP1B, CLMN, STK39, PLA2G5, RBPMS, PDZD2, REV3L, RBMS3, SLC12A2, GRK5, SEMA5A, DLC1, DACH1, PDE8A, ADAMTSL3, PACSIN2, MYO1B, DIAPH2
Column: mmc1.xlsx-ST_4-Unnamed_40
Caption: Multimedia component 1

Genes (27): RNF152, CCDC102B, FRMD3, ARHGAP42, SEMA5A, ADAMTSL3, DLC1, SH3RF1, MAP1B, PDGFRB, PACSIN2, EPS8, STK39, PDE1C, PAG1, NBEAL1, RGS5, EGFLAM, ABCC9, PLA2G5, CLMN, PDE8A, DAAM2, MYO1B, GUCY1A2, SLC12A2, DACH1
Column: mmc1.xlsx-ST_4-Unnamed_41
Caption: Multimedia component 1

Genes (12): PDE1C, RGS5, DLC1, PDZD2, EPS8, GRK5, MYO1B, ABCC9, FRMD3, PLA2G5, GUCY1A2, EGFLAM
Column: mmc1.xlsx-ST_4-Unnamed_42
Caption: Multimedia component 1

Genes (11): BCR, EPS8, RGS5, MYO1B, PDE1C, ABCC9, PLA2G5, DLC1, EGFLAM, GUCY1A2, FRMD3
Column: mmc1.xlsx-ST_4-Unnamed_43
Caption: Multimedia component 1

Genes (12): RBPMS, ZFHX3, RCAN2, TBC1D1, RBMS3, BCAS3, ARHGEF7, HIP1, MYH11, PPP1R12A, RGS6, SLIT3
Column: mmc1.xlsx-ST_4-Unnamed_44
Caption: Multimedia component 1

Genes (17): DGKG, NHS, HIP1, ZFHX3, TBC1D1, SORT1, PDGFRB, PLA2G5, VPS13D, MYH11, RGS6, FBXO32, ARHGEF7, SLMAP, RNF152, PPP1R12A, PIP5K1B
Column: mmc1.xlsx-ST_4-Unnamed_45
Caption: Multimedia component 1

Genes (7): RGS6, MYH11, PPP1R12A, PLA2G5, RBPMS, ZFHX3, BCAS3
Column: mmc1.xlsx-ST_4-Unnamed_46
Caption: Multimedia component 1

Genes (5): PPP1R12A, MYH11, RGS6, ZFHX3, BCR
Column: mmc1.xlsx-ST_4-Unnamed_47
Caption: Multimedia component 1

Genes (58): SOD2, HIVEP2, PI4KA, USP9X, SEMA6A, AGBL4, NCOR1, ZFC3H1, FKBP5, PABPC1, GRIP1, SIK3, PSEN1, MGAT4C, NFKBIZ, SLIT3, ATP2B1, UBE2D3, PRKD1, SLC39A8, MAPKAPK2, DYRK1A, ROR2, HNRNPC, FLRT2, FBXO11, RAB7A, ZSWIM6, LSAMP, ATP1B1, HNRNPA2B1, ARIH1, RASSF8, KCTD8, SGPP2, CHD1, WWC1, HNRNPU, PCSK5, HOMER1, BAZ1A, AVL9, RAB31, BCAS3, NFKB1, SMC5, RTN4, SRRM2, MAPRE2, MAP3K2, NPAS2, ELL2, FNDC3A, ABR, SND1, FHIP1A, MAP3K8, ZHX2
Column: mmc1.xlsx-ST_4-Unnamed_49
Caption: Multimedia component 1

Genes (88): MYO1D, ACSM3, LAMC1, BICD1, NALF1, RBMS1, EPHA3, NOX4, COL22A1, DPYSL3, KAZN, MAMDC2, VPS53, COL1A2, FNDC3B, COL15A1, TSHZ2, DCN, SPRED2, PHLDB1, CHD9, SULF1, MRC2, SLIT2, MBNL2, FGF14, PDGFD, PRRX1, PDXDC1, SMOC2, COL12A1, ZNF704, COL5A2, FTO, FN1, SPATS2L, FBN1, LPAR1, TTC3, COL3A1, CCDC80, UGGT2, MGST1, OSBPL9, NEGR1, SLC44A5, ABI3BP, GSN, GLIS3, COL4A4, DDAH1, ANTXR1, ABCA6, GALNT10, SCN7A, PKD2, BICC1, ROBO1, ABCA9, ABCA8, NID1, NPAS3, SEC31A, FOXO3, SVEP1, LAMB1, SOBP, NAALADL2, TXNRD1, SRPX2, UACA, C7, RBMS3, LTBP1, COL6A3, SPOCK1, LTBP2, CCDC102B, POSTN, MFGE8, FOXP2, GAB2, PID1, AGAP1, ABCA10, FAP, JAZF1, AFF3
Column: mmc1.xlsx-ST_4-Unnamed_52
Caption: Multimedia component 1

Genes (79): COL6A3, SULF1, RHOBTB3, FN1, SHROOM3, COL12A1, SRPX2, CDH19, DPYSL3, CLMP, DYM, SMC5, SPOCK1, PHLDB1, ABCA6, HP1BP3, KAZN, NEGR1, CPQ, CCDC102B, ABCA8, SPRED2, PRRX1, NID1, PID1, LTBP1, ABI3BP, ESR1, COL4A4, NPAS3, GSN, SVEP1, EXT1, COL15A1, NOX4, FGF14, BICC1, CENPP, MRC2, C7, UGGT2, DDAH1, SCN7A, PDGFD, NCOR2, SMOC2, DCN, ACSM3, COL1A2, LGR4, ZBTB20, FOXP2, SH3PXD2B, BNIP3L, NAALADL2, COL3A1, ADAMTSL3, EGFR, PRICKLE2, OSBPL9, PNISR, SEC31A, FTO, FBN1, MAMDC2, COL5A2, PKD2, ABCA10, GLIS3, EPHA3, VCAN, LAMB1, SCLT1, ABCA9, LAMC1, PXDN, LPAR1, AFF3, SOBP
Column: mmc1.xlsx-ST_4-Unnamed_53
Caption: Multimedia component 1

Genes (15): PID1, FBN1, COL6A3, ABCA8, LAMC1, LAMB1, ACSM3, ABCA6, NEGR1, BICC1, GSN, ABCA10, DCN, ABCA9, C7
Column: mmc1.xlsx-ST_4-Unnamed_54
Caption: Multimedia component 1

Genes (16): ABCA10, PID1, LAMC1, ABCA9, NEGR1, BICC1, ABCA8, GSN, ACSM3, COL6A3, FBN1, LAMB1, BCR, C7, DCN, ABCA6
Column: mmc1.xlsx-ST_4-Unnamed_55
Caption: Multimedia component 1

Genes (378): GBE1, ZNF91, MAN1A2, VCL, MYOCD, SOX5, MYO18B, SLC9A9, DOCK10, KAT6B, CRADD, CHCHD3, ERBB4, FRMD3, CASQ2, ABCA6, PLIN5, APBB1IP, COL4A2, CCDC141, PLCL2, RGS6, CUX1, LDB3, ACTN2, ITLN1, HADHB, UBE2H, BICC1, PFKFB3, PHACTR1, IL18R1, PALMD, MAN1A1, N4BP2L2, MYOM1, ACO1, MCU, CPEB4, EYA4, RYR2, GSE1, HIBCH, NEBL, NEK7, PDLIM5, NHS, DENND5B, ANK3, ACYP2, FILIP1, MAPK10, LRRTM3, NRIP1, LSAMP, KLHL7, PRKAA2, PDE3B, PIK3R1, ZNF536, MARK3, RNF150, CGNL1, ANK2, NEXN, PDE4DIP, PACRG, PRKAR2B, C2CD2, RICTOR, EYA2, FBXW7, CHPT1, SLC35F1, POSTN, COL4A1, MYRIP, ADPRHL1, SCN7A, PPM1K, COG5, LRRFIP2, ITSN1, SGCD, CHRM2, VWF, KCND3, RABGAP1L, LDLRAD3, CBR4, GSN, RTN3, PDE7A, ELOVL5, VWA8, RBPJ, CDIN1, RBM47, WWTR1, ABCA8, SLMAP, ACOT11, NDRG4, IQCJ-SCHIP1, LIMA1, HDAC9, SVIL, MYCBP2, RGL1, F13A1, PTPRB, MAST2, PPP1R9A, ESRRG, F8, CERS6, MICAL3, TBXAS1, MYL3, PDK4, MLXIPL, CSAD, FBN1, ADAMTSL1, GAS2, CAMK2D, RCAN2, MYH11, ADIPOR2, CPED1, GMDS, ABCA10, SLC19A3, CLMP, LRRC2, SKAP1, ANO5, DPF3, ANO6, GRIP1, ACO2, KLHL24, ROCK2, PSMA1, MYOZ2, KTN1, GREB1L, EMCN, CPEB3, FER, OGDH, BNC2, TXNIP, ATP9A, KCNMB2, ABLIM1, SAT1, RGS5, FOXO1, MYOM3, PLA2G5, ROR2, SMYD3, OSBPL1A, ATOSA, MLIP, SAMD4A, ACSL1, PIP5K1B, FOXP2, NOSTRIN, ALPK2, DPY19L2, PPP1R13B, ADH1B, PTPRC, PLIN1, CKMT2, PCCA, CMYA5, CDH11, PIP4K2A, MGST1, WNK2, PDE3A, XIRP2, SCN5A, UBR3, ADIPOQ, NCKAP5, XKR4, STK33, CHL1, SRL, FRYL, PRG4, NFE2L2, CLASP1, PPARG, SLC16A7, GFPT2, PTPRS, OBSCN, MYH7, CPA3, NRXN3, ZFHX3, NAMPT, CADM2, SRSF11, LAMB1, PIK3C2A, NRAP, EGFLAM, STXBP6, MERTK, IL1R1, FBXL17, PTGER3, AQP7, EBF1, ITIH5, PSD3, ADRA1A, ACACB, SORBS1, MDFIC, CHSY1, HAS1, PNPLA2, PDE1C, KIRREL3, PRICKLE2, LAMC1, MYPN, ELMOD3, NNT, MTUS2, CDH2, ENG, AIG1, MTSS1, PSME4, ACSM3, RTN4, MYOM2, PLCXD3, PPP1R12B, NCEH1, TACC2, HIF1A, ANKRD1, RBM20, SMG6, PTPRF, PLIN4, VKORC1L1, EXOC6B, TTN, LMO7, APP, NLGN1, RNF24, ASPH, DHRS3, DLC1, SLC8A1, RBFOX1, ABCA9, COL6A3, SORBS2, CASZ1, FGF12, LEPR, ABCC9, HMCN1, PDZRN3, PIK3R3, DLG2, FHOD3, RAPGEF1, FOCAD, BCKDHB, MTFR1, GUCY1A2, SLC24A3, PPP1R12A, SLC1A3, NCAM2, MYH7B, CTIF, GATA4, PCDH7, CD163, FHL2, DYNC1I1, SORCS1, CDH19, DAPK2, ALPK3, PAM, TBC1D4, ZNF117, ATP2A2, SLC25A12, ACSS2, MITF, FLT1, SGCG, QKI, KIF13A, ZBTB7C, ARHGAP5, PPP2R3A, ANO2, MYLK3, VWC2, NCAM1, KCNT2, AKAP6, WWC1, FRY, XPR1, SLC25A36, HSDL2, KIT, EPS8, LAMA4, RAB2A, NEGR1, ZNF638, MYO1B, LDB2, ACACA, DCN, MYO5A, PID1, FRMD5, GHR, PRDM16, PARP8, GBF1, SPHKAP, MYH6, CTNNA3, KIF21A, PCOLCE2, DES, ADAMTS12, DMD, SLC7A6, STAT3, PKP2, MYBPC3, IGF1, PALLD, C7, CTNND2, NRXN1, ASTN2, USP33, GYG2, LPL, UVRAG, BCR, RRAS2, IRS2, SLC20A2, PPARGC1A, IKZF1, DOCK3, MECOM, EHBP1, SIK2, PXDNL, DTNA, MAP4K3, CCSER1
Column: mmc1.xlsx-ST_4-Unnamed_56
Caption: Multimedia component 1

Genes (202): DLC1, STAT3, RBFOX1, MTSS1, LAMC1, RGS5, ATP9A, ACSS2, ACACA, CUX1, ASPH, EBF1, PIK3R3, LSAMP, ZFHX3, CADM2, ABCA8, IGF1, LAMA4, SAT1, COL4A2, PTPRC, ABCC9, ADIPOQ, ABCA9, IKZF1, ZBTB7C, GSN, ZNF536, F8, CDH19, NEGR1, SKAP1, HSDL2, DCN, SMYD3, ACO1, SLC24A3, ITIH5, SRSF11, RRAS2, SLC16A7, PTGER3, WWC1, SIK2, SMG6, BCR, F13A1, PLIN5, ROCK2, KIRREL3, IRS2, C7, PIK3C2A, NOSTRIN, GSE1, RAB2A, PLIN4, XKR4, PPARG, ROR2, CHSY1, CD163, PSMA1, CTIF, COL6A3, FRMD5, ITLN1, EHBP1, MYO1B, MERTK, MYCBP2, FOXP2, CPA3, DOCK10, ELOVL5, PTPRS, IL1R1, ZNF117, FOXO1, MYH11, CHL1, VWF, PDE3B, LAMB1, ADIPOR2, CGNL1, RGL1, ABCA10, PRICKLE2, BICC1, FER, ANK3, EGFLAM, FBN1, SOX5, IL18R1, SLC7A6, MCU, RGS6, PLIN1, GBE1, POSTN, GYG2, PLA2G5, PTPRF, ENG, HMCN1, ADAMTS12, SORCS1, MECOM, KCNT2, PNPLA2, LDLRAD3, ANO6, PIP4K2A, FRMD3, ACSM3, PCCA, RBPJ, PCOLCE2, GHR, PDE1C, SLC9A9, ADAMTSL1, MAN1A1, COL4A1, RNF24, BCKDHB, NCAM2, NRXN1, CLMP, SCN7A, PALMD, UVRAG, SLC1A3, HIF1A, MGST1, ABCA6, PARP8, MYO5A, ACACB, APP, MARK3, WWTR1, LIMA1, ANO2, RBM47, MDFIC, MAN1A2, LDB2, SLC19A3, USP33, ATOSA, EPS8, NFE2L2, OSBPL1A, BNC2, RTN4, FLT1, APBB1IP, FRYL, HAS1, ITSN1, DHRS3, NAMPT, EYA2, NRIP1, GUCY1A2, VKORC1L1, ADH1B, EMCN, PPP1R12A, ASTN2, KIT, MYRIP, RAPGEF1, RTN3, MLXIPL, PRKAR2B, GFPT2, PTPRB, SLC35F1, PID1, NHS, ACSL1, C2CD2, LPL, ADRA1A, GRIP1, NRXN3, LEPR, TBXAS1, CDH11, MAPK10, GMDS, ELMOD3, PFKFB3, AQP7, HIBCH, CSAD, PRG4
Column: mmc1.xlsx-ST_4-Unnamed_57
Caption: Multimedia component 1

Genes (31): FBN1, PID1, LAMC1, COL3A1, ACSM3, ARHGAP6, DCN, UGGT2, FGF14, NEGR1, GSN, BICD1, EPHA3, COL4A4, ANTXR1, PDGFD, FN1, COL12A1, FAP, COL15A1, C7, ABCA8, COL6A3, LTBP1, LAMB1, FOXO3, LPAR1, FOXP2, RBMS3, ROBO1, BICC1
Column: mmc1.xlsx-ST_6-Unnamed_11
Caption: Multimedia component 1

Genes (40): COL1A2, COL3A1, DDAH1, NEGR1, COL4A4, MGST1, EPHA3, GSN, ABCA9, RBMS3, LPAR1, ARHGEF7, FBN1, BICC1, ROBO1, COL6A3, UGGT2, DCN, PRRX1, BICD1, KAZN, MFGE8, FOXP2, PID1, LTBP1, FTO, DPYSL3, PDGFD, LAMC1, FOXO3, GLIS3, FN1, COL15A1, C7, COL22A1, LAMB1, SVEP1, GAB2, NID1, SLIT2
Column: mmc1.xlsx-ST_6-Unnamed_12
Caption: Multimedia component 1

Genes (41): FAP, COL4A4, DDAH1, NOX4, PTEN, PHLDB1, RAPGEF1, COL3A1, LPAR1, DPYSL3, LAMC1, SCN7A, SLIT2, C7, GSN, SVEP1, COL15A1, MRC2, EPHA3, MFGE8, PID1, LAMB1, SMOC2, NEGR1, TXNRD1, BICD1, NID1, ROBO1, ANTXR1, PDGFD, ARHGAP42, LTBP1, GLIS3, COL1A2, FN1, COL6A3, DCN, RBMS3, FBN1, FOXO3, SPOCK1
Column: mmc1.xlsx-ST_6-Unnamed_13
Caption: Multimedia component 1

Genes (52): COL3A1, PDGFD, SLIT2, LAMB1, RBMS3, LPAR1, FTO, LTBP1, SEMA5A, FAP, GSN, SRPX2, GLIS3, UGGT2, SPRED2, DCN, MRC2, COL6A3, NEGR1, NOX4, SVEP1, LAMC1, COL5A2, ARHGAP42, SOBP, SMOC2, PID1, UACA, MYO1D, COL15A1, RNF152, COL1A2, FOXO3, SPOCK1, CCDC80, MGST1, ROBO1, DLC1, EPHA3, DDAH1, PKD2, FGF14, DPYSL3, RASGRF2, BICD1, PTEN, PLA2G5, ANTXR1, COL12A1, SCN7A, FBN1, FN1
Column: mmc1.xlsx-ST_6-Unnamed_14
Caption: Multimedia component 1

Genes (54): PDE8A, ROBO1, RBMS3, SCN7A, SH3RF1, EPHA3, ITGA6, FOXP2, COL22A1, NOX4, PID1, EPS8, BICD1, AGAP1, GLIS3, GAB2, PHLDB1, TTC3, ANTXR1, FTO, LPAR1, SMOC2, DPYSL3, UGGT2, ARHGEF7, MAP1B, PKD2, DCN, SPRED2, FN1, FAP, PDGFRB, PDGFD, SPOCK1, ARHGAP42, NEGR1, GSN, MGST1, DDAH1, SLIT2, CHD9, MYO1D, DLC1, SEMA5A, COL6A3, FBN1, SRPX2, LTBP1, COL1A2, LAMB1, FOXO3, LAMC1, PACSIN2, COL3A1
Column: mmc1.xlsx-ST_6-Unnamed_15
Caption: Multimedia component 1

Genes (54): LAMB1, GLIS3, ARHGEF7, NEGR1, COL3A1, DDAH1, DLC1, SVEP1, FOXO3, COL5A2, SEC31A, PDGFD, DCN, FBN1, MAP1B, MFGE8, SLIT2, FTO, PDGFRB, PHLDB1, FGF14, SMOC2, SPRED2, GSN, PDE8A, PARD3, FOXP2, GAB2, ROBO1, NOX4, PID1, DPYSL3, EFNB2, PTEN, VPS13D, FAP, COL22A1, CCDC80, SEMA5A, KAZN, ANTXR1, PLA2G5, TXNRD1, FN1, LPAR1, PKP4, SPOCK1, PKD2, ABCC9, EPHA3, UGGT2, EPS8, SRPX2, LTBP1
Column: mmc1.xlsx-ST_6-Unnamed_16
Caption: Multimedia component 1

Genes (52): DDAH1, COL5A2, PKD2, FBN1, SMOC2, LTBP2, OSBPL9, SLIT2, PID1, PACSIN2, ROBO1, STK39, SEMA5A, COL1A2, NOX4, BICD1, FOXP2, LTBP1, PHLDB1, MFGE8, ANTXR1, GALNT10, MAP1B, FN1, GSN, ITSN2, FAP, SULF1, SPRED2, ARHGAP6, FTO, DLC1, LAMB1, LAMC1, RBMS3, TXNRD1, SPOCK1, PDGFD, EPS8, EGFLAM, EPHA3, VPS53, PARD3, PRRX1, ABR, ITPR1, ITGA1, LPAR1, COL3A1, PDGFRB, PTEN, PLA2G5
Column: mmc1.xlsx-ST_6-Unnamed_17
Caption: Multimedia component 1

Genes (59): MGST1, MYO1D, GALNT10, NEGR1, FN1, PARD3, PLA2G5, FTO, FRMD3, RNF144B, ARHGEF7, SLIT2, DENND2A, PTEN, FOXP2, ROBO1, UGGT2, DOCK9, SH3RF1, PDGFRB, ARHGAP6, GSN, SRPX2, PDGFD, DPYSL3, FBN1, PACSIN2, FOXO3, SPOCK1, NID1, UACA, PDE8A, PKD2, LAMC1, SEMA5A, PRRX1, BICD1, SMOC2, GAB2, GRK5, COL12A1, EPS8, SLC44A5, LPAR1, EFNB2, COL3A1, ANTXR1, STK39, SPRED2, PID1, SULF1, ITGA1, PHLDB1, DDAH1, SCN7A, FAP, MCTP1, COL1A2, NOX4
Column: mmc1.xlsx-ST_6-Unnamed_18
Caption: Multimedia component 1

Paper: PMC10770621 (part 2 of 11)
